Source: Rummagene, which extracts columns of genes from supplementary tables. Genes are given as human symbols even where the study used another organism, and not in the table's order.

Genes (159): NOTCH1 CHSY1 ALDH1A3 GMPPA COL8A2 JPH3 SMAD3 GRIN1 NDUFAF6 ZNF469 SLC39A14 WNT10A ACSF3 SMAD6 ST14 CARD9 ASCL1 APRT GHSR CYP27A1 ADRB1 ZNF365 TPRN CEL PCCB NHEJ1 COL12A1 NLRC4 SLC19A3 CFAP418 COL6A2 ALG9 SARDH CERS3 VIL1 GUSB TNFRSF10B ANKRD11 THBS2 COG6 DBH GP1BB SCARF2 ADAMTSL2 KRIT1 ADAMTS2 TUBA4A SPRY4 PMPCA SPEG SQSTM1 EGR2 LHX3 SLC25A1 COL4A3 ABCB6 SURF1 SLC11A1 MYO6 RUNX2 CRYAB TBL1XR1 NR3C2 PAH UBR1 MAN1B1 SAMD9 IHH SGCG CSF3R LTC4S IMPG1 CDH15 DNAJB2 IRS1 PI4KA COX10 LSS SLC33A1 SACS COL6A1 RDX CDK6 GATAD1 TANGO2 TBX1 AGBL1 ABO INPP5E CA5A MPDZ ARHGAP26 CDT1 TM4SF20 SLC34A3 FBN1 TYRP1 NSMF SLC1A1 FGF9 ADAMTS13 JAK2 RAD54B TGFB2 DLAT GRM6 GALNS CLIC5 PMP22 PCNT MVD AGPAT2 TCF7L2 SMOC2 NKX2-6 CYBA FTCD ERMARD CEP152 SLC24A5 AAGAB KCTD7 DCN CXCR1 EHMT1 CACNA1B TSHR EDNRA FBXO31 GLIS3 MUSK BCS1L PEX1 CRYBA2 ASL WDR73 SPATA16 COMT DES SLC12A1 PIEZO1 COL5A1 SLC25A15 RTN4R COL18A1 OBSL1 SERPIND1 FOXO1 PPP2R1B NR3C1 LINS1 KERA PNKD CALCR MAP2K1 SNAP29 COL4A4 SBDS HABP2
Column: 41467_2018_3646_MOESM5_ESM.xlsx-OMIMgenes-Unnamed_3
Caption: the vicinity (less than 1 Mb away) of rare Mendelian disorder genes (Supplementary Data **2**)  Supplementary Data 2

Paper: PMC5951816
